Gene lists read by software from the paper's tables and supplementary files (Rummagene). Names were converted to human gene symbols, whatever the organism studied; row order is not kept.

Genes (14): CXCL8, CCL2, PDGFB, ANGPT1, TGFA, TNF, PDGFA, IL1B, CCL5, VEGFA, TGFB1, VEGFC, FGF2, VEGFB
Column: 41598_2025_Article_11822.nxml-Table_2-Gene

Paper: PMC12350606
